Gene lists read by software from the paper's tables and supplementary files (Rummagene). Names were converted to human gene symbols, whatever the organism studied; row order is not kept.

Genes (21): ADIPOQ, ANXA1, ANXA2, APOOL, CEBPB, CLU, DGAT2, ELOVL6, FABP4, FASN, GADD45A, GPX1, IGF2, KLF5, LPIN1, LPL, MYF6, OGT, PDE4B, SCD, SLC25A20
Column: ijbsv09p0108.nxml--Gene_symbol
Caption: 13.16%, physiological process (171 transcripts, 13.16%), metabolism (92 transcripts, 7.08%), catalytic activity (85 transcripts, 6.5**4**)  List of some differentially expressed genes in LD muscle between Lantang and Landrace pigsTranscription factorCEBPBLPIN1PPARGC-1GADD45AMYF6Adipocyte differentiation and functionADIPOQKLF5LOC100154721Fatty acid uptake and transportLPLFABP4APOOLFatty acid synthesis and metabolismFASNSCDELOVL6CYP3A29GPX1CACTLipid metabolismANXA1CLUANXA2PDE4BTriglyceride synthesisDGAT2Insulin sensitivityIGF2OGT

Paper: PMC3555150
